Paper: PMC4124138
Source: Rummagene, which extracts columns of genes from supplementary tables. Genes are given as human symbols even where the study used another organism, and not in the table's order.

Column: 12864_2014_6321_MOESM5_ESM.xls-Differentially_expressed_genes-Symbol
Caption: Of the 22,283 features, 10,763 were present in more than **5**  Additional file 5: Table S1: Differentially expressed genes and functional enrichment of Sample Set 1. (XLS 582 KB)
Genes (1134): C11orf24, SFPQ, QPCT, CMTR1, SLC38A10, DYNC1LI1, PGAP4, PAF1, CEP15, KDM4C, STAU2, WDR6, MT2A, CD59, ITM2C, CYFIP2, SAT1, AVL9, BLNK, BBS1, BCOR, BTD, SLC25A4, MEAF6, CDK14, SCRN1, TSPOAP1, PEX11B, NPDC1, POGZ, N4BP2L2, EPS15L1, LTBP3, H1-10, WASF3, S100A8, WDR19, ENPEP, ARPP19, LAGE3, PID1, DDX25, KANK1, AKR7A3, CDH6, MMRN1, DMXL1, UBA1, PSIP1, PPP3CB, ALDH1B1, POLR2K, PARN, SP140L, BDH2, IARS1, DYNC1I1, PIN1, UBE3A, PLEKHB1, BCAM, SYN2, SCAND1, SV2A, ABHD14A, XDH, RNPS1, UNC119B, TMED5, NUPR1, G0S2, ACAA2, ZFHX3, INTS5, CLSTN1, NEDD4, SPECC1L, GTF2H5, HLA-DMB, SULT1A1, NISCH, APBB2, SERGEF, CTSO, CDK5RAP3, FBXW7, BTBD3, HERC2, HRAS, EFHC1, MAP4K4, SEZ6L2, FKBP9, GLUD1, MT1X, WASF1, MZF1, PIKFYVE, SYT11, PFN2, SLC39A6, SAMD4A, CNDP2, SLC27A2, TARBP1, BMERB1, H2BC21, NME7, STXBP1, IQGAP2, SLC16A1, GABARAPL2, PGM1, PHIP, TRIM15, FCGR3B, TOX3, PRPSAP2, BEX1, ARMCX1, HIF1A, EPM2AIP1, PTGES3, ROGDI, APBB1, ATP6V0C, FOCAD, SLC2A9, ACTR6, ATP2B4, ZDHHC17, EVI2A, CTSB, UBP1, RAB3B, TNFRSF1B, CHP1, VPS54, ATP6V1H, RNF19B, MGAT4B, CRMP1, NKTR, PAPSS1, RSAD1, PHF21A, TLR3, TNFSF10, SLC35G2, SAR1B, TUSC3, C1orf115, PNKP, PCSK2, TAF1D, ZNF611, MMS19, SLC22A4, BPHL, RCBTB1, RASSF2, RMDN1, TMOD1, VNN1, DPYSL2, GABBR2, SLC31A1, ALDH1A2, BCL2A1, KHDRBS3, TBCB, RGS17, HSD17B2, SGSM2, KDM5B, PHACTR2, NT5E, CDCP1, DCK, PODXL2, INA, UPF3A, ENO2, NOVA1, PPARGC1A, PTPRD, GSTM4, GDI1, AKAP8L, GGTLC1, DMTN, BRD8, HIPK3, SLC46A3, PARVB, PRR11, MSRA, DNMBP, HOPX, SCAMP5, EIF4EBP2, FAM216A, DECR1, HNRNPU, NDRG4, PTGS1, ETFDH, CRK, NBEA, STOM, RNASE1, CTSS, RND3, RAB36, GCHFR, ETFA, FANCL, PAFAH2, TRIM37, PPP1R12B, MTHFD2, RBM23, LIPA, CEP170, SORBS1, MAOB, FEV, TAF6, NEK9, SLC27A3, MET, MOCOS, ECHDC1, ATP6V1G1, CSF1R, UGP2, NCAPG, CIRBP, PSMD1, TCEAL9, MRC1, FABP1, SOX4, MNX1, PTPRC, CA11, STAM, SNAP91, MX2, ZNF638, MSANTD2, CKAP5, PREPL, LPGAT1, GTF2IRD1, C11orf58, CXCL12, INPPL1, COL5A2, R3HDM1, MTTP, MYO5A, CYB5R1, MT1F, CYP2C18, RAP1GAP2, SQOR, SLC30A1, SULT1A2, IFT46, NUP205, ATRX, ATXN7L3B, HIPK1, RSBN1, CES2, PIGP, HNMT, JAM3, ANKRD17, TNFRSF12A, KLHL3, RDH11, TCERG1, GPATCH8, INSM1, NEBL, MRPS22, LACTB2, DNAJB2, MTCH2, PPL, RETREG1, CHPT1, NAP1L1, BRD3OS, ZNF512B, MATCAP2, MPST, PNMA8A, CAND2, MARCKSL1, TPH1, HOXC4, NT5DC3, POR, EXTL2, FBP1, IGFBP4, PHYH, NRAS, SCP2, OBSL1, FZD6, DPM2, RAB40B, GK, NKX2-2, G6PC3, TSC1, PDGFRA, SREK1, RBM5, CACNA1A, PAIP1, REC8, BNIP3L, HECTD3, ADSS2, SOBP, PARP1, MAP1B, VSIG4, ABCC5, FBXO3, CBR1, TRO, MTSS1, APLP1, B9D1, USP22, GTF3C1, PPFIA3, FAHD2A, AKR1C2, ANAPC5, ENOPH1, FAM50A, SCG2, NDUFV2, PFKM, MS4A6A, NSD2, ARMCX5, SCN3A, ZNF432, SS18, GSTO1, LCP1, SPSB1, RUFY3, CLASP2, ARMCX3, INPP5F, DHX40, ADCY9, SMYD3, TMBIM6, AHI1, NEMF, SPA17, DUSP12, MAST4, PKN1, PCMTD2, CDH19, IFI6, PGRMC1, NAIP, ADGRL1, TIMELESS, CEBPA, MDC1, SOCS5, CAMSAP2, MT1H, AGMAT, PTPRN, CPE, IFNGR1, ITGB3BP, HSD17B7, CASP4, RASA1, NFATC2IP, USP48, RBM10, CTPS1, CAVIN2, DROSHA, DDHD2, DHX32, ERH, ST18, SDR39U1, DUT, UBR7, KATNIP, NT5DC2, CALY, RRAGD, DPY19L4, MCM3AP, IFT25, DIRAS3, GNAS, PRPF19, RTL8A, TMEM184B, FBXO21, TCTA, MS4A4A, PTP4A1, PIM1, CD2, DMD, AIFM1, GRSF1, ADH5, FGL2, ACOX1, ZG16, CTNNA2, BCL3, CTSH, TKFC, ATP5MC3, CEBPG, TXNDC15, PAM, RANBP6, CHD8, PLCB4, SECISBP2, NME3, SLC1A1, TSEN34, RADX, ZC3H4, CAT, CDKN1B, SPTAN1, BBLN, ANK1, CCP110, SASH3, PPP3CA, MICALL1, ISYNA1, RAI2, CIDEB, C5AR1, CHN1, HAUS2, RESF1, USP18, TASOR, PLCH1, CAMLG, PSMD14, MT1HL1, CCDC69, KHK, RUNX1T1, MADD, CD3D, CACNA1D, KIFAP3, PKP4, SRSF11, CD24, WHRN, LDHA, PHF2, LOC728392, SHTN1, ARHGEF9, CDKN1A, MNDA, PXDC1, CUTA, APOA1, CASP7, IFT81, ATP6V0E2, MAGEF1, RET, FCER1G, DUSP3, SLC3A1, SELENOP, ARGLU1, CASC3, BRD3, TRIM2, HSDL2, DUSP26, GABBR1, FBXL4, TNFRSF10B, APLP2, SPAG1, SNRNP70, EHMT2, SLC31A2, DLC1, CPSF7, ARMCX2, DYNC1H1, NQO2, SRPK2, MCF2L, TFEB, SLC67A1, FAH, ERBB2, ZMYM2, CHGB, SDC1, ASNS, CTSD, SUCO, SLC35A3, SDHB, KCNJ6, CAMK2B, HLA-DRA, SLCO2B1, PBLD, HSD17B11, CD74, INSIG2, TOP2B, NPIPA1, GLUD2, RGL2, RGS7, GSE1, CYP3A4, XPO1, CPT2, PRR5, SYNJ2, PCYOX1, LAMP2, ZNF529, KCNH2, PNISR, PCSK1N, APOB, RUNDC3A, COX7A2L, CCNL2, PTK7, CETN3, PIP4K2B, MTARC2, LAPTM5, FH, UBAP2, GNAI1, ZNF160, UNC13B, SPRY2, CRYL1, RGS4, DNASE1L3, TERF2IP, IPO9, POLR2G, P4HB, CCDC91, CFAP20, GRIA2, ZMYND8, ELP1, MEP1B, NFASC, SEPHS2, RBKS, ZMYM4, C2CD5, TLE5, PPM1B, LPL, XRCC1, NSL1, GALE, TRMT5, REV3L, TDG, MAPK10, STIP1, AMPD3, TARDBP, PDE4C, SLC22A17, FASN, ZBED8, CSRNP2, TUG1, ADI1, DMTF1, BBX, LZTFL1, TEX2, VPS52, ANP32E, PTBP2, ATP6V1B2, CYP2C9, DNM1, SMARCA4, TRIM22, DENND5A, FAM193A, ZZZ3, DHRS3, NR1H3, GARRE1, CPT1A, PLPPR4, EXOC7, DYNLT3, KIDINS220, ILF2, RASGRP1, MRTFB, MYCBP2, TUBB6, BACE1, CYB5A, PPOX, HSP90AA1, TOGARAM1, AK1, PNN, PLA2G2A, NRCAM, SALL2, LAP3, MAP3K9, MTUS1, PCK1, CBX5, RALGAPA1, TPMT, EIF4E2, FAM131A, VBP1, CBFB, AP1G2, LMCD1, KIFBP, SLC4A4, TNFRSF1A, KPNB1, VPS8, CD53, HTATSF1, ARID1A, PNMA2, TMX4, SCG5, SOX13, HDAC9, MT1G, TRMT1L, EHD4, ZMYM3, HLA-DMA, CDC42BPB, ZNF274, KCNJ2, ARMCX6, VAMP2, FUT6, ALDH2, ATP8A2, RNF187, ADGRF5, RBM4B, LPCAT3, CEMIP2, MCL1, AP3M2, EPB41L1, PEPD, AAK1, ATG14, SIRT1, PKM, WDR47, SARAF, DHRS1, PLXND1, INTS9, ARFGAP2, PRPF31, ACO2, BIRC3, CEP164, TFPI, SRGN, CAPN2, GABRB3, WDFY3, PPM1H, PSD4, CBX1, MYL6B, ARNT2, HLTF, SEC24A, NRBF2, ACADM, C1QA, KAT6A, TBC1D4, PAK3, DNAJC6, LPIN2, PIGG, IL6R, NECTIN3, SNAP25, UAP1, LRP5, UPF3B, USP11, INSR, ATP5PF, SMN1, IDS, EDNRA, PHF1, IL10RB, PRAF2, ACO1, HSP90AB1, COQ9, BAZ2B, CCND3, HCK, PCSK1, ACSL4, PLEKHA5, SLC25A14, UBR5, AP3B2, FTO, PLD3, ENPP4, NUP133, KIF5C, MAGI2, HSD17B4, ATP6AP1, TBCD, PTPN13, PMS1, CAV2, MGST2, ESRRA, ABHD10, RTN3, RAI14, NINL, SETBP1, NAP1L2, PTOV1, NR5A2, CHD9, CPS1, STX1A, RABGAP1, KMT2A, FAM174B, HADH, GATM, GNG5, BPTF, DPT, CTDSPL, FDX1, HMGN2, CAPRIN2, NR1H4, SH3GL2, KCNK3, MYG1, SRGAP3, RPH3AL, LCP2, EVI2B, OSBPL1A, CAMTA1, PKD1, NUP43, YWHAQ, RNF34, DPF2, MEIS2, GNB5, MED24, S100PBP, DYRK1A, UTP18, KHDC4, SIK2, HOXC6, ABCG2, PLIN2, MRPL34, DHFR, DDX21, ARHGAP5, MAN1A1, SUCLG2, TNKS, AADAC, SSR4, MTMR6, NAA40, EML4, NFE2L2, SAFB2, BTNL3, APOLD1, BAG3, ZBTB20, CIB1, NID1, PXMP2, SGMS1, DDX3X, KLHDC10, TMPRSS2, CCL2, AKAP11, TTF1, RBM25, EXT1, LRRC49, HADHA, JAK1, VEZF1, IL7R, CLIP3, CSTB, APP, RUVBL1, ZNF721, CREG1, CTSZ, UBQLN2, RAB26, PLAAT1, LDOC1, SCRG1, SYT13, JAKMIP2, DZIP3, TRIM68, EIF4G3, FERMT2, PABPN1, CCL5, MICU2, MAGED1, TERF1, GPM6A, ARHGEF40, RMDN3, TRMT112, BANF1, RRAS, TST, PPIF, ILF3, CBX6, MYT1L, PGAP1, MIF, DLG5, AP2B1, PSPC1, SEPTIN6, GALNT11, TCEAL2, SMC6, TECPR2, DDT, KL, WWC1, LRBA, QPRT, THAP10, ANKRD46, TSPYL5, BLMH, SRP9, NSF, ATP6V0B, SLC6A15, DDX17, CSTPP1, KCTD12, STAT6, TSPYL4, HPGD, GLRX, BICRAL, CIDEC, BTG3, NCDN, MAOA, PDS5B, UGT2A3, XYLT1, MYO1E, STX16, RSRP1, CYLD, CD163, AKR1B1, SLC25A20, NDRG3, ABCA3, P4HTM, TRAM2, WWOX, TMED3, SERPINI1, PRKD1, ATP9A, TRIM9, MTCH1, PRKAR1A, PCGF2, MBOAT2, ARF3, SLC35D1, VOPP1, MT1E, GAREM1, BACH1, PTER, FUBP1, CTNND2, EDRF1, RAPGEF4, GSDME, HMGN3, RAC2, PLXNB1, RBBP4, RBPJ, MTMR3, RIMBP2, SMPDL3A, TTC38, ADGRB3, FBXO41, PCYT2, RTN1, CDC23, PDZK1, PCLO, TGFA, TASOR2, PTPRA, BEX3, UBE3C, DNAJC7, AACS, ARL3, FGF13, MARCHF3, AGPAT2, MPHOSPH9, TIA1, TTC39A, AMPD2, KCTD13, CYBRD1, HDGFL3, ARHGEF3, SPINK2, TAGLN3, SDHD, ATP6V1E1, TCF7L1, GOT1, ZBED5, DDX24, PLXNC1, OSBPL10, IP6K2, ADH1B, FXR1, BUD23, PCNT, OXCT1, CD48, PTK2, SCG3, NAP1L3, PCTP, PCYOX1L, ARID5B, NRGN, PJA2, PILRB, AKR1A1, GPRASP1, MAP3K4, SPATA7, ADGRG1, CCR2, SGK1, TCEAL4, PRRC2B, ALDH3A2, GABARAP, CLU, ENPP2, RPA2, DNAJC12, DCTN1, PRDX1, NAV2, AKR1B10, CDK2AP1, NUCB2, LUC7L3, MOK, PUM1, C2CD3, HECTD4, VAMP8, SLC18A1, CACNB3, COQ8A, THTPA, TRIM33, GNAQ, SETD5, APTX, ALDOB, NDUFS1, EPHX2, COMMD9, F11R, KCNS3, INTS3, RAB11A, HADHB, NR1I2, RPRD2, SPG11, PLEKHG3, PPT1, POT1, CLK1, HBB, PCNX2, ZNF83, CCDC68, CELF3, NSMAF, TXLNA, CUL7, TNPO2, GLT8D1, YLPM1, AKT3, SHROOM2, PNMA1, PCK2, ADH1C, SUGP2, ADTRP, CLUH, DVL2, PJA1, CEP68, CDK5R2, USP13, FAM184A, NUMA1, CD1D, MORF4L2, ELOVL5, RTL8C, FZD5, WDR7, GNAZ, HSPB6, FGF9, FKBP1B, ANKRD36B, TRA2A, CRELD1, PLPPR1, CERS2, ASS1, ANXA7, ABCB1, FBXW12, ECHS1, MARK1, HMOX1, CRYBA2, TRAF3IP2, CASD1, PTPRN2, FMO4, SEPTIN8, NALF2, PAN2, MAGED2, RETSAT, CHD1L

Column: 12864_2014_6321_MOESM6_ESM.xls-Differentially_expressed_genes-Symbol
Caption: Of the 54,**6**  Additional file 6: Table S2: Differentially expressed genes and functional enrichment of Sample Set 2. (XLS 642 KB)
Genes (1113): TBCK, DGAT1, TRABD2A, FOXD1, MAP1B, SPAG5, ABCC5, KCTD12, TSPOAP1, CDHR3, CCNA2, HSD3B1, SIPA1L1, ZNF34, CREB3L3, NDFIP2, HOXB7, ABLIM3, GRK3, FAM174B, ITPR1, FAM3D, ZNF610, DMAP1, RANBP6, BCL2L14, TMEM252, AKR1C2, TTC7B, DBN1, ARAP2, TRPC1, LPCAT1, TMEM97, CELSR3, MAD2L1, CTSH, PLEK2, C12orf76, PEG3, CTH, EFNB3, TLR3, HAPLN4, FMN2, CD3E, SLC31A1, CDK14, ENDOD1, LDHA, MYO5B, GCNT3, H2BC21, NISCH, GPAT4, KCNK3, SLC30A4, AK2, USP11, SYNE4, SPRING1, CLEC10A, BMP5, CTNNA2, DPP10, SVOP, FUT3, TRO, PCK1, BMERB1, ACAP3, TPRN, RNPEP, PAQR5, STXBP1, SLC26A2, SEMA4F, RPS6KA3, PLD5, ZNF280B, DZIP3, GUCA2B, SLC25A27, TBX10, PODXL2, NECTIN3, HKDC1, FERMT1, HSPB1, SULT1E1, FBXL7, NAT2, LRRC49, SFN, CRYBA2, RCAN3, GALNT7, CALB1, ATP1B3, MGST1, LAMC2, MAOA, ABCG2, GPR15LG, DPEP1, KCNB1, CHGB, CPLX2, HIVEP3, EPM2AIP1, TEX2, LGALS9, C16orf54, EDN3, CAPN10, FUCA1, ZNF331, SNORC, CSRNP3, KBTBD11, FRMD3, CHMP2B, PYCARD, EFNA4, FBXL2, RAB3D, MSRA, POLE4, FBLL1, RAB39B, DNAJB2, NDC80, AMIGO2, SCRN1, SOBP, KDELR3, ZKSCAN7, FAM120C, PLA2G12B, HNMT, PLIN2, H1-10, NPTXR, PTGER4, ETFA, GOT1, AKT3, IKZF4, TBCB, GPR35, MUC3A, ARMCX1, CPS1, FBXO2, BRD3OS, HTRA1, BIRC5, ARHGAP42, C14orf132, CD163L1, PNP, UNC79, NR1H4, AURKB, MCU, QPCT, RAB3C, PITX2, PI4KA, TBL1X, PYY, GLCE, TCEAL3, HECA, CCDC28B, SGK2, PRKAG2, TNFRSF10B, CYFIP2, ENPP5, SLC26A11, CACNA1C, ATP6V1B2, PHLDB2, SLC23A2, DACH1, LRRC66, OXTR, SLC7A7, CALY, ZNF594, FA2H, WIPI1, PPARGC1A, WDR54, CPE, CHN2, ERLN, NHERF4, DAPK2, PLA1A, ARMCX2, PLCXD3, DGKD, SLC2A9, BHLHE41, SGCD, SLC22A17, SLC7A8, SLC35G1, TNFRSF10D, TYMS, ATP8A2, ZFP90, LPAR5, CDC25C, ZNF529, NEK3, TAC1, HRCT1, ST6GAL1, GPR27, HSPA4L, ELP1, TERF2IP, ZNF512B, ISG20, OAT, CDX1, SAMD13, GK, FAM228B, SDC1, TESK2, FAM110B, NKX2-2, CRY2, SLC1A1, APOBEC1, SLC52A3, GINS1, TMBIM6, SLC51A, USP13, CDK1, KLHL21, ACTL6B, MLLT11, P2RY2, RNF125, LHFPL4, PLLP, ST6GALNAC1, EFHD2, MYO6, GALM, CIDEC, SYNE1, TLCD4, TMEM17, NR1I2, TMEM132B, MAF, HMMR, NAT14, CEBPG, FAT1, NAPB, GNAS, GDI1, CDA, PRR15, KLHDC9, LYPD8, SGSM1, ERICH5, PAQR8, PPARGC1B, NOL3, MTCL2, DHFR, JCAD, ATP6V0E2, MAP9, NMNAT2, AMER3, GSTA3, CRACD, KIF12, GPD1, TM6SF2, NGEF, OVOL1, GABRB3, DNALI1, GNAZ, GMDS, STX1A, TMEM171, DMBT1, FGFR2, TMEM231, VSTM2A, SPTLC3, MCOLN3, MAPKAPK2, POMGNT2, SERPINF2, SCG5, B3GALT5, SERPINI1, FRMD4B, CKS2, ZNF709, STAP2, SLAMF7, SLC6A4, RGS7, NOSTRIN, TMEM144, MTARC2, SLC35G2, HDAC9, HSD11B2, TMEM120A, APBA1, GPRASP1, PKM, NAP1L5, ABHD14A, SLC67A1, HS3ST3B1, TMED8, CMTM8, GDA, EVI2B, NYNRIN, DUSP26, BUB1B, UBE2E2, EZH2, SCGN, HMGN3, TNFRSF11B, BEX4, AP3B2, SLC5A1, RCAN2, OXNAD1, TRIM31, IFT80, MTSS1, CAPRIN2, SLC41A2, LRR1, NAP1L2, C11orf24, ALDH18A1, BDKRB2, CIB1, ADGRG6, APBB2, PRSS3, ST14, SQOR, REG1A, NUSAP1, PTPRN, ICAM3, TOP2A, RBKS, TBC1D19, CD52, SLC9B2, SLC4A7, VDR, MAGEH1, RHOF, CEBPA, SLC2A2, CYP2B6, CD68, TP53BP1, CPNE4, FAM219A, NBL1, POC1B, KHDRBS3, GRTP1, PLS3, ST6GALNAC5, PLCB3, RELB, CD58, TMPRSS2, ITGB4, OGDHL, NEUROD1, NR5A2, PNMA2, ARFGEF3, SMARCD3, PDZRN4, RAB3B, TMEM170B, GNB5, SCN3A, VWA1, SAT1, PCSK2, CACNA2D1, CPLX1, TSPAN6, RFX6, USP51, DNAJC6, ANKRD9, UNC13A, BTNL3, ECM1, MAP2, EHBP1, NR0B2, C6orf141, PAM, NABP1, SCG2, KPNA5, SLC35F3, ATP1A1, NINL, NME4, MTFR1, GGH, NDRG4, ZNF264, AP3S1, FGL2, FAM222A, CD2, N4BP2L1, MBOAT1, NRCAM, BACE1, SLC7A2, TSPYL4, ST8SIA3, PTPRZ1, BEND5, NCF4, REG1B, MYEF2, SH3RF2, SCARB1, CKB, SULT1B1, CRYL1, HES4, RILP, QDPR, KLRB1, APPL2, DHX57, TMX4, CLIC5, YPEL2, IL10RB, DACT2, SCG3, TMEM37, ITLN1, B3GNT5, GK3, TUBG2, ZNF853, PTP4A1, MICU3, LIAT1, JPT1, CAP2, RASGRP1, ELOVL7, LGALSL, TPST1, ITGB6, LRRC19, MAGED2, INA, RACGAP1, MELK, NR1H3, DLL1, BCL2L15, SLC35F2, GRIA2, RAB27B, GRHL2, AKAP19, PANK3, C1orf122, MAPK10, PTPRH, ASS1, CNTN3, SOSTDC1, HOXC6, APLP1, IGF2BP2, PFKM, CELF3, DNMBP, SEZ6, POU2AF1, PPP1R14D, PLEKHS1, MGAT4B, REC8, SLC38A11, PBK, LCORL, NPY1R, FOXP4, SETD9, CLDN23, CACNA1A, ASF1B, SLC35A3, DNAJC12, UBE2QL1, TRPS1, CXCL6, RNF141, SLC52A1, SLC51B, RAC2, ACRBP, SYT13, PCDHB14, ZNF25, ABHD17C, PLBD1, MORN2, NPDC1, FZD3, KIF2C, RHOD, CD209, SH3RF1, HADHA, PRPS2, SLC8A2, KCNE3, DPP7, MLF1, SLC39A8, PLS1, NHS, CDK5RAP2, INAVA, CCL5, OR51E1, ATXN2, TMEM131L, FDX1, NHSL1, LGALS3, BCOR, SSBP4, MYO5A, BICDL1, PRODH2, ANOS1, EID2B, NAALADL1, ABI2, SPPL2A, CELF6, CD48, SPATA7, SLC31A2, FBXL16, GATA5, CDC20, ZSCAN18, CRISPLD1, GATM, CYP2S1, SEMA6D, XPNPEP1, NAV2, CRACR2A, DHRS11, GAREM1, ERICH3, SMPDL3B, GLIS3, TRPM4, MOB3B, C1QTNF12, MMP15, CLDN15, SYTL4, PCSK1N, ADGRG2, ANXA7, WNT4, FUT6, ESPN, SERPINB5, ZKSCAN1, KCNH2, CASP7, SHC2, BLNK, CBLC, RIPK4, TRIM68, GABBR1, CXXC4, CORO2A, RETSAT, CRIP1, ABCD3, GJB2, ATP6V1G2, IL12RB1, RIMS2, GCG, MELTF, LARP6, PCLO, TSPAN1, BEX1, STK17B, ISYNA1, CAMK2B, CTBS, ACOX3, EPHA2, PLD1, STYK1, RTN1, FZD5, ADH1C, NEK1, MMP28, LOC728392, TTC8, GALNT1, SNAP23, PLAAT1, POF1B, PAG1, PUS10, MYRFL, GPSM2, FAM167A, UNC5D, SMPDL3A, GDAP1, SYT17, LAD1, CALD1, FLVCR2, P4HB, MAN1C1, CYP4F12, SERINC2, GNG12, SLC39A11, LYZ, RTN2, TMEM164, MTUS1, DNM1, HMGA1, GPX2, SLC36A1, OPLAH, CACNA1D, MCF2L, KCTD6, MBD2, JOSD1, TNFRSF11A, GSTM4, ERBB2, KCNG1, EZR, KIF3A, ZNF488, WASF1, ATP10B, GLRX, FAM216A, LPGAT1, MACIR, FGF9, SLC46A3, MYO1E, CD1D, RUBCNL, PKIG, ARHGEF9, ETHE1, SLC19A1, TMEM92, HOPX, PITPNA, MYH14, ACO2, FSD1L, MAPRE3, ADGRD1, RAB9B, MACC1, TMTC1, RGS13, RIPPLY2, TNK2, LIMA1, OSCP1, TTC36, CDC42EP3, PIAS3, PHLPP2, MST1R, KLHL29, PPP1R3C, F5, LRRC1, GALE, CD59, GGT6, RET, RAP1GAP2, LCK, HENMT1, GYG2, PFKFB4, FBXO41, RNF145, FAM171B, PPL, SLITRK6, SLC5A12, EHF, DTX3, MRO, TCEAL4, SCNN1A, SLC12A2, IQGAP2, GPRIN2, COQ10A, SNAP25, PRSS16, ADGRG7, NQO2, BAIAP2, LDOC1, MOGAT3, FAS, CBS, CAPG, PCK2, PCSK1, ZDHHC3, ADGRG1, ITGA6, MPST, GLS, EML6, CNGA1, AHCYL2, MAPKAPK3, PRAF2, GRIK3, TUSC3, C12orf60, CYBRD1, OTC, TPH1, CYP2J2, IL32, FAM3B, SV2A, DQX1, TNFAIP8, HAPLN1, STXBP6, LAMA3, SULT1A1, PGBD5, LILRB5, HOXC4, SYP, ID2, ZMAT4, EIF4E3, PTPRN2, KCNJ13, CCNB2, EEF1A2, DENND11, KCNH6, AKR7A3, SUCLG2, FUT2, CHGA, TIGD1, DSG3, PFN2, TRIM36, KCNJ3, MYB, CHST5, CEP15, STMN3, JAKMIP2, ANXA4, RMDN3, TMEM238L, SLC18A1, PHC1, CARD16, PLPP2, GNG4, NQO1, S100P, TMC6, NFASC, DNASE1L3, SLC25A24, TRNP1, PRODH, B3GNT3, LTBP3, ZSCAN2, CAMK2N2, PDE11A, LEAP2, SPC25, DIPK1B, WDR19, PKIA, ANO10, SP4, SACK1B, CD8A, MUC3B, ACKR4, PSD3, NCOR2, DNASE1, PTK6, CASP1, TCEAL2, CIBAR1, MTM1, KHK, PROX1, INSM1, PRR5, SLC44A2, CDK5R2, MOB1B, NEXMIF, MECOM, DEPDC7, PLEKHM3, AKR1B1, DNAJC18, MYL6B, STRADB, BEX3, ZNF415, SLC44A4, LAMB3, ARNT2, MOAP1, HIPK2, CYTIP, CADPS, DPYSL2, APBB1, MRLN, ZG16, IFI30, PTTG1, RADX, FUT4, NAP1L3, FAM229B, NOVA1, SH3TC1, IQSEC1, JAM3, E2F8, TUBAL3, CTSS, TMEM108, LRRC28, RUNDC3A, PPARG, USP27X, ASPHD1, PTPRR, B3GAT1, JCHAIN, MALT1, MRTFB, C1orf216, CDKN3, PELI3, MICALL1, ABCA3, CENPN, IRAG2, AQP11, SPINK4, TRIM15, ST18, TMEM45B, KLC1, HECW2, CDCA7, STX19, SLC67A2, NICOL1, ELOVL4, ISX, NEDD9, TINAG, ERBIN, CLIP3, BEX5, HLTF, EPHA10, PLXNC1, SH3GL2, MLKL, LY6H, CFTR, SGTB, SERGEF, ZFHX3, CRMP1, SCIN, NEK6, KIF1A, PNMA1, SPOCK1, MATCAP2, MAP6, SYT11, DYRK2, NIPSNAP1, B9D1, MNX1, DSC2, SULT1A2, ODAD3, MXD1, NCDN, ASPA, CCL13, RRM2, SMARCA1, GSDME, ZNF618, PPP1R1B, RUNX1T1, ACSL5, F10, PTER, TFF3, OBSL1, PBX3, LONRF2, ENPP6, GPM6A, PRUNE2, SULT2A1, PXMP2, PPFIBP1, PLAAT2, CDS1, PLGRKT, CCRL2, STXBP5L, CEACAM5, ABRACL, MKI67, HHLA2, AKR1C1, ZC2HC1A, GALNT3, TGFA, IMPACT, IDH3A, CEP170, TSPO, CAND2, CPNE2, HEBP1, SLC22A23, SLC25A15, ASPM, PRR5L, ITGA2, PRDM1, CD3D, SLC16A5, UNC80, SLC23A1, FAM169A, OAF, FCGRT, ACOX1, AMPD1, CANT1, CHP1, MAGEF1, CLSTN2, BICD1, MUC13, HNF4G, IL15RA, MYORG, PRSS2, RTL8C, RIIAD1, C3orf52, LIPH, MALRD1, TSPYL5, CTNND2, SEZ6L2, TST, KLF4, PJA1, TOR4A, EFHC2, ENO2, CBX6, RGL3, MCRIP2, TK1, TMPRSS4, OSTF1, P4HTM, SHTN1, FAM161A, NPIPA1, SERPINA10, MANEAL, ENDOV, RAB26, PIK3CG, CDCA3, SLC6A20, MOCOS, ZNF512, HSD17B2, CDC42EP5, ADGRB3, SHMT1, YES1, MUC2, GHR, CEP76, CXXC5, GKAP1, CLASP2, MPP2, COTL1, ZMAT1, HACD3, CLDN2, ENTPD7, LPAR1, CACNA1B, TNFRSF17, MPEG1, MAP1A, RUNDC3B, SHROOM2, LIX1L, NCALD, MMP16, WNK4, TRHDE, PRSS8, BCL11B, CPN1, SERP2, PLA2G2A, ADTRP, KCNQ1, VILL, NBEA, SALL2, MYCL, LRIG1, MMEL1, UBE2C, CDKN1A, CDH6, SGMS2, PPP2R3B, BBX, TTR

Column: 12864_2014_Article_6321.nxml--SI-NEN_Biomarker_or_housekeeping_gene
Caption: according to the manufacturer’s suggestions [90, 91]. Primer probe sets are included in Table **4**  Details of Applied Biosystems Primers ( n = 18), including the housekeeping gene, ALG9SymbolALG9*ADCY2AKT3APLP1BEX1CEBPACPEINSM1NEUROD1NKX2-2PCSK1PNMA2SCG2SCG3SCG5SCN3ASDHDST18
Genes (17): SCN3A, NEUROD1, CPE, SCG5, APLP1, SCG2, ADCY2, PCSK1, INSM1, SCG3, PNMA2, CEBPA, AKT3, SDHD, ST18, NKX2-2, BEX1
